Paper: PMC6364925
Source: Rummagene, which extracts columns of genes from supplementary tables. Genes are given as human symbols even where the study used another organism, and not in the table's order.

Column: pone.0211690.s002.docx-0-Locus
Caption: **S1**  (DOCX)  Click here for additional data file
Genes (44): LDLR, FLT1, CXCL12, ZEB2, CETP, APOB, NOS3, TRIB1, IL6R, SMG6, MRAS, SMAD3, PCSK9, ABO, SWAP70, SCARB1, PHACTR1, KCNE2, ZC3HC1, LPA, KCNK5, LIPA, BCAS3, SH2B3, C2, UBE2Z, EDNRA, ANKS1A, SVEP1, MIA3, LPL, LRP1, ADAMTS7, GUCY1A1, HDAC9, PLPP3, PLG, HHIPL1, ANGPTL4, TCF21, JCAD, SORT1, PDGFD, WDR12

Column: pone.0211690.s003.docx-0-Locus
Caption: S1 and **S2**  (DOCX)  Click here for additional data file
Genes (50): NYNRIN, PCSK9, CILP2, ANGPTL3, MTMR3, MTARC1, ACAD11, PPP1R3B, PPARA, GPAM, HPR, OSBPL7, TIMD4, EHBP1, CETP, APOA1, DNAH11, FRK, TOP1, BRCA2, MAFB, HMGCR, CMTM6, INSIG2, LRPAP1, FN1, UGT1A1, HNF1A, CYP7A1, DLG4, BRAP, HFE, ABO, PLEC, ST3GAL4, VLDLR, CSNK1G3, APOB, SORT1, SOX17, LPA, LDLRAP1, NPC1L1, TRIB1, APOE, IRF2BP2, MYLIP, LDLR, SNX5, SPTLC3
